Paper: PMC7187896
Gene lists read by software from the paper's tables and supplementary files (Rummagene). Names were converted to human gene symbols, whatever the organism studied; row order is not kept.

Column: fimmu-11-00694.nxml--Protein_name
Caption: improved to at least 20th percentile. The final peptide sequences used are shown in **Table 2**  Homologous mouse peptide sequence used for screening self-reactive responsesCOL6A1*CDSNSAA2COL1A1COL5A2SAA1KRT9
Genes (11): ANK1 COL5A2 COL6A1 SAA1 COL1A1 KRT9 CDSN IRAG1 DMKN KLC3 SAA2

Column: fimmu-11-00694.nxml--Name
Genes (6): COL1A1 KRT9 COL5A2 SAA2 CDSN SAA1
